Paper: PMC10184327
Gene lists read by software from the paper's tables and supplementary files (Rummagene). Names were converted to human gene symbols, whatever the organism studied; row order is not kept.

Column: 13053_2023_Article_251.nxml--Unnamed_0
Caption: to replicate [2]. For most patients with TBD pathogenic variant(s) can be identified (Table **1**)  Telomere Biology Disorders (TBD) stratified by genetic etiology, syndrome, and clinical manifestationClinical telomere biology disorder and causative geneShort telomeresDKC1NAF1NHP2NOP10PARNRTEL1STN1TERCWRAP53 / TCAB1ZCCHC8Short and long telomeresTERTTINF2POT1Long telomeresGenes linked to underlying telomere biology disorderLIG4USB1Loci linked to altered telomere length through GWAS studies
Genes (14): DKC1, LIG4, NAF1, NHP2, NOP10, PARN, POT1, RTEL1, STN1, TERT, TINF2, USB1, WRAP53, ZCCHC8
